Paper: PMC11170349
Gene lists read by software from the paper's tables and supplementary files (Rummagene). Names were converted to human gene symbols, whatever the organism studied; row order is not kept.

Column: mmc1.docx-0-Gene
Genes (6): FOXM1, CCNB1, PEDS1, RPL32, DUSP4, AURKA
